Paper: PMC3574553
Source: Rummagene, which extracts columns of genes from supplementary tables. Genes are given as human symbols even where the study used another organism, and not in the table's order.

Column: v1.xml-Table_1-Single_SNP_Association_pPAsscnb
Genes (8): KCNQ3, TMEM67, ASCC1, MROH9, KIF26B, MARK1, CTHRC1, LHX4

Column: v1.xml-Table_2-P_Value
Genes (9): MARK1, KCNQ3, DCAF13, MSR1, LHX4, PRKG1, TMEM67, MROH9, ASCC1

Column: v1.xml-Table_2-Significant_Genes
Genes (8): MROH9, MSR1, ASCC1, MARK1, KCNQ3, LHX4, TMEM67, PRKG1
